Gene lists read by software from the paper's tables and supplementary files (Rummagene). Names were converted to human gene symbols, whatever the organism studied; row order is not kept.

Genes (8): ACE2, BSG, CLEC4M, CTSB, CTSL, DPP4, FURIN, TMPRSS2
Column: 404_2022_6567_MOESM1_ESM.docx-0-Gene_symbol
Caption: Supplementary file1 (DOCX 26 kb)

Paper: PMC9045021
